Source: Rummagene, which extracts columns of genes from supplementary tables. Genes are given as human symbols even where the study used another organism, and not in the table's order.

Genes (35): ACKR2, ARHGEF15, ATP5PF, BAG6, C12orf57, C2, C3, C4A, C5, C6, C6orf47, C7, C9, CD80, CENPX, CLIC1, DIO2, DIO3, ENPP3, F10, F2, F3, F5, F7, F8, F9, GPANK1, HMX1, MAB21L3, MSH5, NDUFA2, PLEKHM1, SEMA4D, TWF1, UBA7
Column: pntd.0005310.s002.xlsx-Dataset-household
Caption: (XLSX)  Click here for additional data file

Paper: PMC5289637
